Gene lists read by software from the paper's tables and supplementary files (Rummagene). Names were converted to human gene symbols, whatever the organism studied; row order is not kept.

Genes (36): BST2 C3 CCL15 CCL17 CCL18 CCL25 CD19 CD1A CD38 CD80 CEACAM6 CSF1 CSF3R CX3CR1 CXCR2 DEFB1 FCGR2A FCGR3A FPR2 HAVCR2 IL12A ITGAX LAMP3 LILRB3 LTB NOS2 NT5E PDCD1LG2 PTGS2 SAA1 SELL SLC11A1 TNFRSF10C TNFSF15 TREM1 USP9Y
Column: rcmb.2020-0164OC_rebuli_supplementary_tables.xlsx-Supplementary_Table_1-Unnamed_1
Caption: Author disclosures

Genes (79): ABL1 ANP32B ANXA1 APP BAX BCL10 BCL2L1 BLNK BMI1 CCL22 CCL28 CD207 CD68 CD79A CD9 CDH1 CEACAM6 CX3CR1 CXCL1 CXCL16 CXCL2 CXCL3 CXCL6 DMBT1 DOCK9 DUSP4 EP300 EWSR1 FCER1A GAGE1 GPI IL1R1 IL4R IRAK1 ITCH ITGA2 ITGAE ITGB1 ITGB4 KLRB1 LAMP1 LRP1 LTF MAF MAP2K2 MAP3K1 MAPK3 MAPKAPK2 MAVS MS4A1 MUC1 MYD88 NFATC4 NOS2 NUP107 PIN1 PLAU POU2F2 PRKCD PVR REL RELA REPS1 RORA RUNX1 S100A7 S100A8 SERPINB2 SMAD3 SMPD3 SPA17 SPINK5 TGFB2 TICAM1 TLR10 TNFRSF11A TNFSF13 TRAF2 UBC
Column: rcmb.2020-0164OC_rebuli_supplementary_tables.xlsx-Supplementary_Table_2-Unnamed_1
Caption: Author disclosures

Genes (95): AKT3 ANXA1 APP ARG2 ATF2 ATG10 ATG16L1 BCL10 BCL2L1 BLNK BMI1 C1QBP CARD11 CCL15 CCL28 CD19 CD1C CD207 CD68 CD7 CD9 CDH1 CDK1 CEACAM6 CX3CR1 CXCL16 CXCL6 DMBT1 DOCK9 DUSP4 EPCAM EWSR1 F13A1 F2RL1 FCER1A FLT3LG FOXJ1 GPI HMGB1 HRAS IDO1 IGF1R IKBKB IKBKE IKBKG IL5RA IRAK1 IRF3 ITCH ITGA2 ITGAE ITGB1 ITGB4 JAK2 LAMP1 LRP1 LTF MAF MAP2K2 MAP3K7 MIF MST1R MUC1 NFATC4 NLRC5 NOS2 NT5E NUP107 OAS3 PDGFC PIN1 PNMA1 POU2F2 PVR REL RELA RORA RPS6 RUNX1 S100A7 SERPINB2 SMAD2 SMAD3 SPA17 SPINK5 STAT2 TAP2 TAPBP TCF7 TICAM1 TNFRSF11A TNFRSF18 TNFSF15 TRAF2 VEGFA
Column: rcmb.2020-0164OC_rebuli_supplementary_tables.xlsx-Supplementary_Table_2-Unnamed_4
Caption: Author disclosures

Genes (92): BST1 BST2 C1R C2 C4B CCR5 CD164 CD180 CD1A CD1D CD1E CD2 CD244 CD276 CD3G CD40 CD5 CD55 CD63 CD74 CEACAM1 CFB CKLF CREB1 CREBBP CTSW CX3CL1 CXCL10 CXCL9 CXCR3 EGR2 ETS1 FCGR2B FOS ICOSLG IFI16 IFI27 IFI35 IFIH1 IFIT2 IL15RA IL19 IL2RB IL34 IL36R IL3RA IL7 IRAK2 IRF1 ISG15 ITGA6 KIT LAG3 LGALS3 LRRN3 LTBR LY86 MAP3K5 MAPK8 MEF2C MERTK MFGE8 MR1 MX1 NFATC3 PBK PLA2G6 PSMB7 PYCARD RIGI RORC RRAD SBNO2 SERPING1 SH2D1A SH2D1B SIGLEC1 STAT1 STAT6 TAP1 TARP TBK1 TFRC THBS1 TIRAP TNFRSF10B TNFRSF14 TNFSF10 TNFSF12 TPSAB1 TTK VEGFC
Column: rcmb.2020-0164OC_rebuli_supplementary_tables.xlsx-Supplementary_Table_2-Unnamed_7
Caption: Author disclosures

Genes (31): ARG2 ATG16L1 CCL20 CD79A CD79B CD99 COL3A1 EWSR1 F12 IFNL1 IKBKE IL12A IL12RB1 IL15 IL22RA1 IL34 IL36R IRF2 IRF5 ITGA2 MAP2K1 MERTK NFATC1 POLR1G RAG1 REPS1 SLAMF7 TCF7 TFRC TLR7 TPSAB1
Column: rcmb.2020-0164OC_rebuli_supplementary_tables.xlsx-Supplementary_Table_4-Unnamed_1
Caption: Author disclosures

Genes (31): ANXA1 BID BLNK CCL25 CD19 CD1D CD244 CEACAM1 CREBBP CXCL12 CXCL14 IL18 IL23A JAM3 KLRF1 MAF MCAM MPPED1 MS4A1 MST1R PDCD1LG2 POU2AF1 PSEN2 PSMD7 SH2D1B SPINK5 TGFB2 TICAM1 TNFRSF11A TNFRSF13C TREM2
Column: rcmb.2020-0164OC_rebuli_supplementary_tables.xlsx-Supplementary_Table_4-Unnamed_3
Caption: Author disclosures

Genes (31): BAX C3 C5 CCL14 CD27 CD3D CD9 CEACAM6 DDX43 DOCK9 DUSP4 FAS GZMM ICAM2 IFI27 IFIT2 IL1RN IL2RB ITGAE ITGB4 LGALS3 LY86 PPARG RORA S100A8 SIGIRR SMAD3 TIGIT TLR10 VCAM1 ZNF205
Column: rcmb.2020-0164OC_rebuli_supplementary_tables.xlsx-Supplementary_Table_4-Unnamed_5
Caption: Author disclosures

Genes (26): ATG12 ATG7 BCL2L1 CCL28 CCL5 CD40 CD63 CD86 CDK1 CX3CR1 CXCL1 CXCL13 DPP4 F13A1 GTF3C1 IFNAR1 IL7 LBP MR1 NUP107 PBK PRG2 SYT17 TBX21 TRAF3 UBC
Column: rcmb.2020-0164OC_rebuli_supplementary_tables.xlsx-Supplementary_Table_4-Unnamed_7
Caption: Author disclosures

Genes (24): BCL10 BCL2L1 BLNK BMI1 CD207 CDH1 CEACAM6 CX3CR1 CXCL16 DOCK9 FCER1A GPI ITGA2 ITGAE ITGB4 LRP1 MUC1 NFATC4 PIN1 REL RORA SMAD3 SPA17 TRAF2
Column: rcmb.2020-0164OC_rebuli_supplementary_tables.xlsx-Aggregate_AUC_landscape-Aggregate_analysis; rcmb.2020-0164OC_rebuli_supplementary_tables.xlsx-Aggregate_AUC_landscape-GE_AUC_smoking_category
Caption: Author disclosures

Genes (23): ANXA1 APP CCL28 CD68 CD9 CXCL6 DMBT1 DUSP4 IRAK1 ITCH ITGB1 LAMP1 LTF MAF MAP2K2 NUP107 POU2F2 PVR RUNX1 S100A7 SERPINB2 TICAM1 TNFRSF11A
Column: rcmb.2020-0164OC_rebuli_supplementary_tables.xlsx-Aggregate_AUC_landscape-Unnamed_3; rcmb.2020-0164OC_rebuli_supplementary_tables.xlsx-Aggregate_AUC_landscape-Unnamed_15
Caption: Author disclosures

Genes (24): ABL1 ANP32B BAX CCL22 CD79A CXCL1 CXCL2 CXCL3 EP300 EWSR1 GAGE1 IL1R1 KLRB1 MAP3K1 MAVS MS4A1 NOS2 RELA REPS1 SMPD3 SPINK5 TGFB2 TNFSF13 UBC
Column: rcmb.2020-0164OC_rebuli_supplementary_tables.xlsx-Aggregate_AUC_landscape-Unnamed_6
Caption: Author disclosures

Genes (8): IL4R MAPK3 MAPKAPK2 MYD88 PLAU PRKCD S100A8 TLR10
Column: rcmb.2020-0164OC_rebuli_supplementary_tables.xlsx-Aggregate_AUC_landscape-Unnamed_9
Caption: Author disclosures

Genes (24): AKT3 ARG2 ATF2 ATG10 ATG16L1 CARD11 CD1C EPCAM EWSR1 HMGB1 IKBKB IKBKE IL5RA IRF3 JAK2 MAP3K7 MIF NLRC5 NOS2 PNMA1 RELA RPS6 SPINK5 STAT2
Column: rcmb.2020-0164OC_rebuli_supplementary_tables.xlsx-Aggregate_AUC_landscape-Unnamed_18
Caption: Author disclosures

Genes (24): C1QBP CCL15 CD19 CD7 CDK1 F13A1 F2RL1 FLT3LG FOXJ1 HRAS IDO1 IGF1R IKBKG MST1R NT5E OAS3 PDGFC SMAD2 TAP2 TAPBP TCF7 TNFRSF18 TNFSF15 VEGFA
Column: rcmb.2020-0164OC_rebuli_supplementary_tables.xlsx-Aggregate_AUC_landscape-Unnamed_21
Caption: Author disclosures

Genes (23): BST1 CD164 CD1A CD1D CD40 CD55 CEACAM1 CTSW IFI16 IL19 IL36R IL7 LGALS3 LTBR MEF2C MFGE8 MX1 NFATC3 PBK RORC STAT6 TBK1 THBS1
Column: rcmb.2020-0164OC_rebuli_supplementary_tables.xlsx-Aggregate_AUC_landscape-Unnamed_24
Caption: Author disclosures

Genes (23): C4B CD1E CD3G CD74 CFB CREBBP CX3CL1 ETS1 ICOSLG IFIH1 IL34 IRAK2 ISG15 LRRN3 LY86 PYCARD SBNO2 TAP1 TARP TFRC TNFRSF14 TTK VEGFC
Column: rcmb.2020-0164OC_rebuli_supplementary_tables.xlsx-Aggregate_AUC_landscape-Unnamed_27
Caption: Author disclosures

Genes (23): CD180 CD2 CD276 CKLF CXCL9 CXCR3 EGR2 FCGR2B FOS IFI27 IL15RA IL3RA ITGA6 MAP3K5 MERTK MR1 PLA2G6 SERPING1 SH2D1A SH2D1B STAT1 TNFRSF10B TNFSF10
Column: rcmb.2020-0164OC_rebuli_supplementary_tables.xlsx-Aggregate_AUC_landscape-Unnamed_30
Caption: Author disclosures

Genes (23): BST2 C1R C2 CCR5 CD244 CD5 CD63 CREB1 CXCL10 IFI35 IFIT2 IL2RB IRF1 KIT LAG3 MAPK8 PSMB7 RIGI RRAD SIGLEC1 TIRAP TNFSF12 TPSAB1
Column: rcmb.2020-0164OC_rebuli_supplementary_tables.xlsx-Aggregate_AUC_landscape-Unnamed_33
Caption: Author disclosures

Genes (88): ANXA1 ATG12 ATG16L1 ATG7 BAX BCL2L1 BID BLNK C3 C5 CCL20 CCL25 CCL28 CCL5 CD19 CD1D CD244 CD27 CD3D CD40 CD63 CD79A CD79B CD86 CD9 CD99 CDK1 CEACAM6 COL3A1 CREBBP CX3CR1 CXCL1 CXCL12 CXCL13 CXCL14 DPP4 EWSR1 F13A1 FAS GZMM ICAM2 IFI27 IFIT2 IFNAR1 IFNL1 IKBKE IL12A IL12RB1 IL15 IL18 IL22RA1 IL23A IL2RB IL7 IRF2 IRF5 ITGA2 ITGAE ITGB4 LY86 MAF MAP2K1 MS4A1 NFATC1 NUP107 PBK PDCD1LG2 POU2AF1 PPARG PSMD7 RAG1 REPS1 SH2D1B SLAMF7 SMAD3 TBX21 TCF7 TFRC TGFB2 TICAM1 TIGIT TLR10 TLR7 TNFRSF11A TNFRSF13C TRAF3 UBC VCAM1
Column: rcmb.2020-0164OC_rebuli_supplementary_tables.xlsx-Supplementary_Table_6-Unnamed_4
Caption: Author disclosures

Paper: PMC7781000
